Paper: PMC2883154
Gene lists read by software from the paper's tables and supplementary files (Rummagene). Names were converted to human gene symbols, whatever the organism studied; row order is not kept.

Column: 6605686a.nxml--Unnamed_0
Caption: ERCC1 positive and 29 (50.8%) were ERCC1 negative in the nucleus (Figure 3 and **Table 2**)  Nuclear expression and correlation with lack of tumour response (TRG 4 or 5) in the neoadjuvant chemotherapy groupERCC1XPFFANCD2APE1TP53
Genes (5): APEX1 ERCC1 ERCC4 FANCD2 TP53
